Source: Rummagene, which extracts columns of genes from supplementary tables. Genes are given as human symbols even where the study used another organism, and not in the table's order.

Genes (16): ADGRV1, APC, ASPM, ATM, BRAF, BRCA2, KRAS, MEGF8, NRAS, PIK3CA, PRKDC, PTEN, SMAD4, TP53, TRIO, TRIP12
Column: gutjnl-2021-325193supp004.xlsx-supplementary_table_3-Unnamed_1

Genes (1003): A2M, AAR2, ABAT, ABCG1, ABHD17A, ABHD17C, ABL1, ACADS, ACADVL, ACE, ACOT7, ACSS1, ACTA2, ACTG1, ACVR1B, ADA2, ADGRA2, ADGRG1, ADM, ADNP, AEBP1, AEN, AFAP1, AFDN, AGPAT5, AGR2, AHNAK2, AK2, AKAP1, AKAP11, AKAP12, AKT1S1, ALDH16A1, ALDH1A3, ALDH1L1, ALDH3A2, ALKBH5, ALYREF, AMACR, AMD1, AMFR, AMOTL2, ANAPC5, ANKH, ANKRD27, ANP32E, ANTXR1, ANXA6, AOC3, API5, APOC1, APOD, AQP1, ARAP1, ARFGEF1, ARHGAP11A, ARHGAP23, ARHGEF12, ARHGEF16, ARID1B, ARL1, ASH1L, ASPN, ASRGL1, ASS1, ASXL1, ATAD3B, ATP2B4, ATP5F1A, ATP5F1B, ATP5F1C, ATP5F1D, ATP5MC3, ATP5MJ, ATP5PB, ATP6V0B, ATP6V1C1, ATP9A, ATRN, AURKAIP1, AUTS2, AXL, B3GNT6, BAIAP2L2, BAK1, BCAM, BCAT2, BCL10, BCL2L1, BCL3, BCOR, BECN1, BIRC3, BIRC5, BIRC6, BLCAP, BMPR2, BSG, BTF3, BUB3, C12orf57, C1QBP, C1R, C1S, C2CD4A, C3, C4A, C6orf89, C7, C9orf78, CAB39L, CALCOCO1, CALD1, CALM3, CALR, CAND1, CANT1, CAPS, CAPZA1, CASK, CBLC, CCAR2, CCDC80, CCDC85C, CCL20, CCN2, CCNA2, CCNB1, CCNC, CCT2, CD177, CD2BP2, CD320, CD55, CDC20, CDC25B, CDC42EP1, CDC42EP5, CDC6, CDCA5, CDCP1, CDH11, CDIPT, CDK1, CDT1, CEP250, CEP55, CES1, CES3, CFH, CHCHD10, CHD6, CHI3L1, CHMP4B, CHN2, CHRDL1, CHST5, CIB1, CKAP4, CKS1B, CKS2, CLCA1, CLCN7, CLDN12, CLDN15, CLDN7, CLPP, CLU, CNIH1, CNN1, CNOT7, CNPPD1, COL10A1, COL11A1, COL14A1, COL16A1, COL17A1, COL8A1, COMMD7, COMP, COMTD1, COPS3, COPZ1, COQ4, COX5A, COX6A1, COX7A2, COX8A, COXFA4L2, CPE, CREB3L1, CREBBP, CRIM1, CRTAP, CS, CSF3, CST6, CTDSP2, CTNNBL1, CTSA, CTSE, CTSK, CTSZ, CUX1, CX3CL1, CXCL1, CXCL14, CXCL2, CXCL3, CXCL5, CXCL8, CYBRD1, CYP27A1, DAB2, DAD1, DAZAP1, DBNDD2, DCHS1, DCN, DCTN1, DDAH2, DDIT4, DDOST, DDT, DDTL, DDX27, DEFA5, DEFA6, DEGS2, DGAT2, DIDO1, DLST, DMBT1, DNAJB1, DNAJB2, DNM1L, DOCK1, DOCK9, DOT1L, DPY19L4, DPYSL3, DST, DTYMK, DUOXA2, DUSP4, DYNC1I2, DYNC2I2, DYNLRB1, ECHS1, ECT2, EDN1, EEPD1, EFEMP1, EFEMP2, EGFR, EGLN3, EIF2S1, EIF3H, EIF3I, EIF4A1, EIF4G3, EIF5A, EIF5AL1, ELAC2, ELF1, ELN, EMILIN1, ENO1, ENPP2, ENTPD1, ENTPD8, EP300, EPB41L1, EPDR1, EPHB3, ERBB2, ERCC5, ERGIC3, ERH, ERN2, ERO1A, ERP29, ERP44, ERRFI1, ESYT2, ETFA, ETHE1, ETNK1, EXOC4, EXOC7, F2R, F2RL1, FAM162A, FAM168B, FAM234A, FANCI, FAR1, FARP1, FBLN1, FBLN2, FBN1, FCGBP, FDFT1, FEN1, FERMT2, FGGY, FH, FHL1, FILIP1L, FKBP11, FKBP4, FKBP9, FLOT2, FNBP1, FNDC1, FOLR1, FOXA3, FOXM1, FOXN3, FOXO3, FOXQ1, FRZB, FSTL1, FUT4, FUT8, G3BP1, GADD45GIP1, GALNT7, GAPDH, GASK1B, GATAD1, GDF15, GDI2, GDPD5, GGT5, GID8, GIGYF2, GLRX, GLRX3, GNAS, GNG5, GNPNAT1, GOLGA2, GOLT1B, GOT1, GPC1, GPI, GPNMB, GPSM2, GRN, GSKIP, GSR, GTF2A2, GTF2IRD1, GTF3C1, GUCY1A1, H2AX, H2AZ1, H6PD, HACD3, HBA2, HBP1, HDAC5, HDHD5, HEG1, HERC2, HES1, HGSNAT, HIBADH, HIP1R, HK2, HMGA1, HMGN1, HMGN2, HMMR, HNF4A, HNMT, HNRNPC, HSD17B12, HSP90B1, HSPA6, HSPA8, HSPB6, HSPG2, HTRA3, HUWE1, IARS1, IBTK, IDH2, IDH3A, IDS, IER3, IFRD2, IGF2R, IGFBP3, IGFBP4, IGFBP5, IL1B, INTS10, IQSEC1, IRAG1, ISLR, ISOC2, ITGA11, ITGB5, ITLN2, IYD, JPT1, KANK2, KCNK1, KDELR1, KIAA1217, KIDINS220, KIF11, KIF3B, KLF4, KLK1, KMT2A, KMT2C, KMT2E, KPNA2, KRT18, L1TD1, LAMA4, LAMP2, LAPTM4A, LARP4, LBH, LCN2, LDHA, LDHB, LEPROTL1, LFNG, LIF, LIMA1, LIMS2, LMBRD1, LMOD1, LPCAT1, LPL, LRG1, LRP1, LRRC15, LRRC32, LRRC59, LSM14B, LSM2, LSM4, LTBP1, LTBP2, LTBP3, LUM, LY75, MACC1, MACF1, MAD2L1, MAN2B2, MANF, MAP1A, MAP2K3, MAP4, MAP4K4, MAPK1IP1L, MARF1, MARVELD1, MAT2A, MBTPS1, MCCC2, MCM5, MCU, MDM2, MED1, MED12, MED13L, MED29, MEGF8, METAP1, METAP2, MFAP2, MFAP4, MFRP, MGP, MIDN, MIF, MIMS2, MKRN1, MLEC, MLF2, MLLT6, MMP1, MMP11, MMP12, MMP3, MORC4, MPDU1, MPHOSPH8, MPP1, MRAS, MRPL12, MRPL14, MRPL16, MRPL17, MRPL21, MRPL34, MRPL37, MRPL38, MRPL4, MRPL42, MRPL52, MRPL54, MRPS12, MRPS15, MRPS16, MRPS18A, MRPS2, MRPS27, MRPS34, MRPS35, MSN, MSRB3, MT1E, MT1X, MT2A, MTA2, MTHFD2, MUC1, MUC2, MXRA5, MXRA8, MYCBP2, MYDGF, MYH11, MYH9, MYL9, MYLK, MYO19, MYO1D, N4BP2L2, NAA15, NAA38, NACC1, NAMPT, NAV1, NBR1, NCAPD2, NCK2, NCLN, NCOA3, NCOA5, NCOA6, NCOR2, NCS1, NDRG3, NDUFA9, NDUFB4, NDUFB6, NDUFS3, NDUFS7, NDUFS8, NDUFV2, NEK3, NF1, NFIX, NFKBIZ, NIPBL, NNAT, NOP2, NOS2, NPTX2, NRARP, NSD2, NSMCE1, NUCB2, NUDCD3, NUMA1, NUP210, NUP214, NUPR1, NUS1, NUSAP1, NXPH4, NYNRIN, OAZ1, ODC1, OLFML3, OPTN, OSBPL2, OSTC, OTUB1, OXR1, P4HB, PA2G4, PACS1, PAEP, PALM2AKAP2, PAPSS2, PBX1, PBXIP1, PCCB, PCDHGC3, PCIF1, PCMTD1, PCYOX1, PDGFRB, PDIA4, PDLIM3, PDPK1, PEA15, PFKFB3, PFKM, PFKP, PFN1, PGAM1, PGAM5, PGAP3, PGK1, PGM5, PHB2, PHF20, PHLDA2, PHLDA3, PHLDB1, PHYH, PIGR, PIGU, PIK3IP1, PIM3, PIP4K2B, PKM, PKMYT1, PKP2, PLA2G2A, PLAUR, PLCB4, PLCG1, PLEK2, PLIN3, PLIN4, PLK1, PMEPA1, PMPCA, PNMA5, PNP, POC1B, PODN, POFUT1, POLD1, POLR2H, POLR2L, PPA2, PPIB, PPIF, PPIL1, PPP1CC, PPP1R12B, PPP2CB, PPP2R2A, PRC1, PRDX2, PRDX3, PRELP, PRKACB, PRKAR1A, PRKDC, PRMT1, PRMT5, PRODH, PRPF6, PRR15, PSAT1, PSMA1, PSMA4, PSMA5, PSMA6, PSMB1, PSMB2, PSMB5, PSMB6, PSMD13, PSMD8, PTBP1, PTCH1, PTGDS, PTGES2, PTGES3, PTGS2, PTK2, PTK7, PTMA, PTPRK, PTTG1, PUM2, PURB, PXN, PYCR1, PYGB, QPRT, R3HDM4, RAB11FIP3, RAB22A, RACGAP1, RAD23B, RALGAPB, RAN, RANBP1, RAP1B, RAPGEF1, RARA, RASL11A, RB1CC1, RBL2, RBM25, RBP1, RCC1, REG1A, REG3A, REG4, RER1, RERE, RETREG2, RGS5, RHOF, RIN2, RIPOR1, RMND5A, RNF103, RNF126, RNF40, RNF6, RNPEP, RPL22L1, RPL30, RPL35, RPLP0, RPN1, RPS6KB2, RPSA2, RRM1, RRM2, RSU1, RTF2, RTL8C, RUVBL2, S100A14, S100A16, SAA1, SAA2, SAMD5, SAT1, SATB1, SBDS, SBNO2, SCAP, SCD, SCO2, SCRN1, SDC2, SDF2L1, SDHB, SEC13, SEC22B, SEC24D, SEC61A1, SEC61B, SEH1L, SELENOI, SELENON, SEMA3C, SEMA4B, SEMA5A, SEPHS2, SERINC1, SERINC3, SERP1, SERPINA1, SERPINA3, SERPINB1, SERPINF1, SERPING1, SETD2, SF3B5, SFRP2, SFRP4, SGSM3, SGTA, SH3PXD2B, SHMT2, SIAE, SIRPA, SIVA1, SLC25A22, SLC25A3, SLC25A5, SLC2A4RG, SLC31A1, SLC35B2, SLC35C1, SLC37A1, SLC39A11, SLC39A8, SLC6A6, SLC7A11, SLCO2A1, SLX1B, SMARCA2, SMARCE1, SMG7, SNRNP200, SNRPA, SNRPD1, SNRPD3, SNRPF, SNRPN, SNX9, SOCS3, SORBS1, SORD, SORL1, SORT1, SPARCL1, SPATS2L, SPCS1, SPCS3, SPDEF, SPG11, SPINK4, SPOCK1, SPTAN1, SPTSSA, SQOR, SRCAP, SRPRB, SRSF11, SRSF2, SRSF3, SRSF7, SRSF9, SSR1, SSR2, SSR3, ST6GAL1, STAT5B, STAU1, STK4, STOML2, STRA6, SUCLG1, SULF1, SULF2, SUN2, SUPT6H, SURF4, SVIL, SYNE2, SYNM, SYNPO, SYNPO2, TACC2, TACC3, TAF1, TAGLN, TAGLN2, TALDO1, TAX1BP1, TBC1D5, TBCA, TC2N, TCEAL4, TCF7, TCP1, TEAD1, TENT5C, TES, TFCP2L1, TFF1, TFF3, TFG, TGFBR1, TGFBR2, TGIF2, TGOLN2, THBS1, THBS2, THBS4, THOP1, THRA, THY1, TIMELESS, TIMM13, TIMP2, TIMP3, TK1, TLE2, TLN1, TM9SF4, TMBIM6, TMED10, TMED2, TMEM106C, TMEM127, TMEM165, TMEM176A, TMEM176B, TMEM183A, TMEM200A, TMEM245, TMEM248, TMEM256, TMEM263, TMEM43, TMEM63A, TMPO, TMX2, TNFRSF10B, TNFRSF6B, TNRC18, TNS1, TNS3, TNXB, TOMM22, TOP1MT, TPI1, TPM2, TPM3, TPR, TRA2B, TRABD, TRANK1, TRIO, TRRAP, TSC22D3, TSPAN1, TSPAN14, TSPAN15, TSPO, TSR1, TUBA1B, TUBA1C, TUBA4A, TUBB4B, TXN2, TXNDC17, TXNRD1, TYMS, UBE2D3, UBE2L3, UBE2M, UBE2N, UBE2S, UBL3, UBR5, UBTF, UGT2B15, UGT8, UNC5B, UNG, UQCR10, UQCR11, UQCRFS1, USP14, VAT1, VAV2, VAV3, VCAN, VDAC2, VIRMA, VPS26A, VPS29, VPS36, VPS37B, WASHC5, WBP11, WDR18, WDTC1, WIPF1, WIPI2, WLS, WNT11, WSB2, WWC3, XBP1, XPNPEP1, XPNPEP2, XPO7, YAP1, YDJC, YIF1B, YPEL5, YTHDF1, YWHAE, ZC3H12A, ZC3H13, ZCCHC14, ZCCHC24, ZG16, ZKSCAN1, ZNF117, ZNF185, ZNF217, ZNF358, ZNF511, ZNFX1, ZWINT
Column: gutjnl-2021-325193supp006.xlsx-supplementary_table_5-Supplementary_Table_5

Genes (146): AGR2, APOE, ASCL2, B2M, BMP2, BMP5, C1QA, C1QB, C1QC, C1R, C1S, C3AR1, C5AR1, C7, CASP1, CASP3, CASP8, CASP9, CCL19, CCL21, CCL5, CCL8, CCR7, CD163, CD24, CD38, CD3E, CD40LG, CD68, CD7, CD70, CFD, CFH, CFI, CFLAR, COL3A1, CSF1, CSF1R, CSF2, CSF2RA, CSF3, CTSW, CXCL1, CXCL10, CXCL13, CXCL16, CXCL2, CXCL3, CXCL5, CXCL6, CXCL8, CXCL9, CXCR1, CXCR2, CXCR5, DCN, DIABLO, ENG, FABP1, FASLG, FRZB, GNLY, GSDMD, GUCA2B, GZMA, GZMB, HLA-A, HLA-B, HLA-C, HLA-DRA, HLA-E, HLA-F, HLA-G, HOPX, ID1, ID3, IFNG, IL10, IL13, IL15, IL1B, IL32, IL6, IL6R, IRF1, IRF2, IRF3, IRF4, IRF5, IRF6, IRF7, IRF8, IRF9, LGALS1, LGR5, LTA, LTB, MAF, MKI67, MMP1, MMP3, MMP9, MT-CO2, NFKB1, NLRP3, NOS2, NOTCH1, NOTCH2, OLFM4, PCLAF, PCNA, PDGFC, PECAM1, POLR1F, POSTN, REG4, S100A8, S100A9, SELENOP, SLC26A3, SNAI1, SNAI2, SPINK1, SPINK4, STMN1, TFF1, TFF2, TFF3, TGFB1, TGFB3, THY1, TNF, TNFRSF18, TNFRSF4, TNFRSF9, TNFSF10, TNFSF13B, TNFSF8, TWIST1, TWIST2, VEGFB, VEGFC, WNT5A, XIAP, ZEB1, ZEB2
Column: gutjnl-2021-325193supp009.xlsx-supplementary_table_8-Unnamed_1

Paper: PMC9279747
